Gene lists read by software from the paper's tables and supplementary files (Rummagene). Names were converted to human gene symbols, whatever the organism studied; row order is not kept.

Genes (312): SLC4A4, CTTNBP2NL, PERP, PMEPA1, GNAL, SLCO3A1, FBXL14, SPON2, ZBTB16, AKR1C3, ADTRP, SPAG16, SLC16A11, IL18R1, CD40LG, UTS2, ITGA5, XCL2, BACH2, BAG3, CAMK4, LAG3, SLF1, KSR2, PTPN6, DNAJB1, RASGRP2, LTA, TAMALIN, SYNGR3, SOX4, NBL1, PTGDR, HDAC7, FTH1, CCDC134, CHTF8, NHS, IGFBP3, TSPAN2, KLRD1, ENPP4, IL12RB2, LAIR2, NUAK2, RNF157, TACO1, MAPK13, CD226, INPP1, ENG, CLCF1, BEND4, GADD45G, RBPJ, WDR89, IFNGR1, DPF3, CDC25B, S1PR1, BCL6, DNAJA4, GNG12, CES1, GSTM1, KLRB1, GZMH, RARA, S100B, FYN, SRSF2, S1PR4, RORB, SLC27A2, CCL3, DGKH, MXD1, PFKFB3, MYBL1, BLK, SLC9D1, LAIR1, CAMK1, SOX13, SPOCK2, GFPT2, CDC14B, SEMA7A, BCL2L11, FOSL2, HPGD, CUBN, ATF3, PTPRM, S100PBP, KLRC3, NFIA, NCAPG, RPS10, TSC22D3, ASPM, MBP, PROK2, OPN3, BCL9L, ASB2, ZNF683, TANC2, TM4SF19, ZFP36L2, ATP8B4, NR4A1, POU3F1, CHRNA5, GOLM1, ADAM28, SEMA4C, SMIM3, ATP9A, GIMAP6, MYOM2, RASGEF1B, CDKN2C, INPP5F, DOCK5, UPP1, GRAMD1C, SGCD, GALNT3, MPP7, ZNF365, BRSK1, APBA2, KIAA0825, KIR3DL2, TOX2, ZEB2, SAMD12, CKAP2L, QTGAL, CSF1, TBCEL, STMN3, DNAJB4, CD5, XRCC1, LILRB1, PTMS, SEMA4A, ZFP36, SGK1, SYNGR1, GNLY, PTGER2, CNIH2, HDDC3, FAM3C, ASCL2, CX3CR1, COL9A2, CRIM1, IL7R, AUTS2, TOP2A, RAB11FIP5, NFKBIE, RAB38, PPP1R2C, RAMP1, PKIA, CDHR1, MOXD1, LGR6, C17orf67, SLCO4C1, MGAT4A, TSHZ2, PITPNC1, ASPHD2, TMCC3, LYAR, GPR15, FCGR3A, ZNF627, AGPAT4, SKIL, ANK3, ADI1, ZFAND2A, HSPA1B, SCD, TP63, LDHA, ANKS1B, GLIPR1, ANKRD28, PLCB1, SETBP1, LMCD1, KLF3, RNF125, KCNQ3, HVCN1, DSTN, E2F7, TMEM123, PDE4D, TXK, IDH3G, CCR7, SH2D3C, FKBP11, GLUL, STK38, FCRL6, AFAP1L2, UGDH, C1orf21, CTSZ, H2BC5, SKI, NXPH4, FGFBP2, ATL1, HMOX1, IL10, NIBAN1, SATB1, LMNA, CD8B2, IFNG, GZMB, CRYBG1, TPRG1, SPRY2, SRGAP2C, MYO6, PIP5K1B, NTN4, CST3, GNAO1, PALLD, SLC1A7, CERS6, RAP1GAP2, HAPLN3, BARX2, SLC44A1, HSPA1A, SELPLG, RASL11A, BTNL9, HSPB1, ZNF844, CFH, PLAC8, KLRF1, LRP12, TBC1D7, LIN52, PRRG4, CXCR4, HSPA6, FLNA, TLE1, PLXND1, TENT5A, GAS7, NSG1, DENND10, CTBP2, GNA12, CCR6, RHOB, SERPINH1, ELAPOR1, CAMK2N1, SV2A, GPR183, ANKRD35, PXN, SKAP2, ST8SIA6, TBX21, TMCC2, TMTC2, FKBP5, PPP2R5C, S1PR5, ID3, RASGEF1A, CD6, TIMP1, THEMIS2, STAT4, SSBP2, RORA, SNX10, PDXP, OGG1, H2AC14, MYO7A, GAN, CLSPN, SPART, PLAUR, ANXA1, TGFBR3, PPM1L, TIAM1, SNX18, RASD1
Column: Table6.xlsx-Sheet1-Table_S6_Differentially_expressed_genes_DEGs_between_organoid-reactive_and_bystander_CD8_T_cells_in_the_ccRCC_dataset

Genes (313): CLECL1, MCM10, CLIC3, SLC35B2, SIRPG, PLPP1, ASB2, PHGDH, S1PR1, GPR183, INPP5F, TIMD4, PDCD1, UBASH3B, BIRC5, CXCR6, GALK1, KRT86, JMJD4, TNFSF4, PTGDR, TIAM2, SLC4A10, LRRN3, NHS, BTNL8, HAPLN3, LAIR2, ASPH, AFAP1L2, RBPJ, SLC2A8, LSR, NCR1, GEM, CADM1, KIF11, UBE2C, DHRS3, FOXP3, BCL6, AIF1, FAM3C, AP1S1, LMCD1, MTSS1, BMERB1, DGKH, HECTD2, TOP2A, CENPU, PON3, ID3, IFITM10, BUB1B, SHCBP1, PLAGL1, DBN1, RIPK2, TSPAN13, ACP5, KCNK5, CCR7, NCAPH, MAP4K3, IL7R, GPR68, IL2RA, CSGALNACT1, ZNF80, ARHGAP11A, LAYN, TMEM140, PLOD1, DKK3, KIF14, CAMK1, SOX4, STAM, ARL3, LMNA, DHFR, TYROBP, ADGRG5, ACOT7, TNS3, BRCA2, ESCO2, GOLIM4, CLNK, CCDC141, TRMO, RDH10, ZMAT1, ITGA2, ERI1, MAGEH1, TSHZ2, CERS6, GK, TNFRSF18, MYBL1, GGH, SMIM43, TIMELESS, PDLIM4, CSF1, KLRG1, H3C3, CD82, LIMA1, TPRG1, TYMS, NME1, TNFRSF9, CDCA7L, AKAP5, AHI1, CDC45, SQLE, CDT1, MYL6B, SGPP2, TSC22D1, PON2, MAST4, CPPED1, SARDH, GSTM2, TK1, EPHA4, CPNE2, KIR3DL1, TROAP, ZNRF1, CD109, NAB1, NCAPG2, KLF3, LAT2, ZBTB32, HMOX1, PTPRN2, CD200R1, FANCI, PMCH, PDE7B, BLM, TTC24, NCAPG, OGG1, NDFIP2, MTUS1, CXCL13, BTLA, NCDN, FUT8, CENPP, SMIM10, SORL1, ASPM, FBXO5, TBC1D4, NUF2, G6PC3, GTSF1, IKZF4, PKMYT1, MPST, PIP5K1B, RAD51AP1, SGO1, TTK, NAALADL1, XCL2, ASF1B, DNPH1, VDR, SNX9, KIF23, CHST12, CDCA5, VIPAS39, KLRC2, CTLA4, SH3BGRL2, NPW, GALNT2, MCM4, CKAP2L, HMGB3, CKS1B, SPNS1, ZC3H12C, P2RX4, CENPM, SNAP47, KRT81, MCM5, DCPS, SMC2, DLGAP5, TOX2, CDC6, PCLAF, RUNX2, AURKB, TNFRSF4, ENTPD1, ADRB2, KIFC1, NUSAP1, ETV7, CLSPN, H1-5, MYO6, SCPEP1, PRKAR1B, TNF, FNDC9, CRYBG1, ZWINT, CAV1, CARS1, AKIP1, ITGA5, FKBP1A, SRGAP3, CIMIP2B, SAXO6, ECT2, CMC1, MS4A6A, CCDC34, RAB38, MZB1, LAPTM4B, ABCB1, CCNA2, KIF2C, ACY1, ZNF282, PDLIM7, KIF15, BEX3, CREB3L3, KNL1, SCCPDH, CDK5, ATP8B4, ZNF367, IGFLR1, MYO1E, EXOSC5, RRM2, H2AC16, ADGRG1, ZNF771, PKIA, SCLY, LXN, MKI67, CD38, GGCT, GNA15, ETV1, LGR6, HAVCR2, POLQ, IL5RA, UHRF1, AGPAT5, GTSE1, BRCA1, CD86, SKA1, PXN, FIBP, KIR2DL4, CDC20, GZMB, PDGFA, GINS2, CDKN3, ZBED2, NELL2, CCNB2, RAD51, MCM2, TPX2, ASXL2, ID1, CD151, GNAO1, ANKRD35, SPC25, TRIB1, ZMIZ1, PAM, POLD1, MYO7A, CHN1, ZFHX3, VCAM1, CENPW, CEACAM21, TNFSF10, PLAC8, ACADS, MTHFD1, LDLRAP1, ELOVL6, WARS1
Column: Table7.xlsx-Sheet1-Table_S7_Differentially_expressed_genes_DEGs_between_tumor-reactive_and_bystander_CD8_T_cells_in_the_publicly_available_PDAC_dataset

Genes (49): XCL2, MYO7A, CAMK1, NCAPG, PLAC8, TOX2, HMOX1, ASPM, INPP5F, ASB2, GNAO1, CSF1, CRYBG1, RAB38, LMNA, LAIR2, LGR6, CCR7, S1PR1, TPRG1, PIP5K1B, CKAP2L, CLSPN, ANKRD35, MYO6, LMCD1, BCL6, ID3, PXN, MYBL1, HAPLN3, DGKH, CERS6, RBPJ, SOX4, PKIA, GPR183, ITGA5, FAM3C, TSHZ2, OGG1, KLF3, ATP8B4, PTGDR, GZMB, TOP2A, NHS, IL7R, AFAP1L2
Column: Table8.xlsx-Sheet1-Table_S8_Differentially_expressed_genes_DEGs_shared_between_ccRCC_and_PDAC

Paper: PMC12894369
